Paper: PMC10359325
Source: Rummagene, which extracts columns of genes from supplementary tables. Genes are given as human symbols even where the study used another organism, and not in the table's order.

Column: 41419_2023_5976_MOESM6_ESM.docx-0-Antibody_
Caption: STable 2
Genes (6): CD44 HES6 HEY1 NOTCH1 POU5F1 SOX2

Column: 41419_2023_5976_MOESM5_ESM.docx-0-Name
Caption: STable 1
Genes (22): BIRC5 CCND2 CD44 GAPDH GLI1 GLI3 HES1 HES6 HEY1 HIF1A MMP2 MYC NANOG NOTCH1 NRARP POU5F1 SLC4A7 SOX2 TNFRSF12A VEGFA YAP1 YES1
